Paper: PMC12494508
Source: Rummagene, which extracts columns of genes from supplementary tables. Genes are given as human symbols even where the study used another organism, and not in the table's order.

Column: 12672_2025_Article_3640.nxml-Table_3-miRNA_target_gene
Genes (22): ASF1B, BIRC5, CSNK2A1, DNMT1, EZH1, GINS2, HDGF, HOXC8, LMX1B, METTL3, MTHFD2, MYB, PKM, RAB22A, SLC7A11, SMAD3, SMURF1, SUMO2, TGFBR1, TRPC3, YAP1, ZEB1
